Paper: PMC8789779
Source: Rummagene, which extracts columns of genes from supplementary tables. Genes are given as human symbols even where the study used another organism, and not in the table's order.

Column: 41467_2021_27850_MOESM12_ESM.xlsx-Data_10-Unnamed_7
Caption: clinical traits (Supplementary Data 8) and identified all genome-wide significant (P < 5 × **10**)  Supplementary Data 10
Genes (1059): CPN2 CTXN3 ALDH1A3 MSMB IL10RA NEFH WNT3A DCUN1D5 KCNIP1 CCL5 PPA1 DDX46 GOLM2 CAMP GSTM1 FGF10 TOM1L1 PRG2 KMT2C CDHR1 RUFY1 OSCAR TBCE PRSS27 ATP1B2 DNAJB2 C1orf185 GCK CSTL1 BIN1 MAN2B2 ECM1 SHISAL2B CSMD1 VSTM5 EPYC VEGFA SLC25A18 SLC5A5 KDR SMIM10 CXCL8 RCN2 MBD1 APOL1 B4GALT1 HTR7 ENAH UBA2 APOA5 LMAN2L EZR CADM3 RELT MINAR1 ADH4 KRT5 GPNMB NQO2 UPK3BL1 HHLA2 NXPH2 RABEPK CCL14 SYT11 TREM2 ACE2 CLC DNAJB14 IL18R1 CHST15 GRIA4 GALNT2 ECI2 JAKMIP3 ERLIN1 STX3 C1QTNF5 PNLIPRP2 TXNRD1 IL17RB SIGIRR CD74 NDUFS4 CABP7 SLITRK1 DKK4 TNFRSF1A PMEL CASQ1 AAGAB NPNT GLTPD2 GP6 S100A13 PIM1 IL6R THPO TMCC3 LRP2 HBEGF SFRP2 LGALS3 CSNK2B OCRL TYK2 NAT1 WFDC10B CEL ISLR2 EMILIN3 GCH1 MICB LOC102724197 NPFF ENTREP1 CNGA2 ECE1 C6orf58 MBL2 HTN1 CDH12 NR1H2 CST7 TEX29 FGFBP1 DEF6 DYNLRB1 PILRA UTS2 AMY2B M6PR ZPBP2 TPM3 DSC1 KIF1C ITSN1 EFNB1 TAGLN2 KRTDAP SWAP70 PDIA4 DKKL1 MSTN SIRPG A4GALT YBX1 MSR1 PLCG1 LIPN VWF AMH SFN MFAP3L LILRB5 TNFAIP6 APMAP MICOS10 MDH1 HNF4A PSMD9 TNFRSF11B CSF2RB CAMK1D DNAJB11 NOTUM IRF6 FLT4 CLCA1 PDE3A TXNDC12 RASA1 SLC22A16 CDKN2B SEC11C CRABP2 IGFBP6 CDH7 CCL15 BRF1 C7 APOB GNRH1 SPHK2 CD58 MMP12 FTMT SPSB1 RMI1 CPE TCEA2 F13B ERAP2 PGM1 B4GALT7 KCNA10 HNRNPH1 LILRB1 NAGS NDUFB4 TNFRSF10A DNAJC4 QPCT PAXIP1 HBD VTN TUFT1 GRAP BAG4 FOLR3 FUT9 RRM1 MMP13 TLL1 TMEM132B LILRB3 ANGPTL1 HMGCS1 LRP1B NAB1 SUN3 SPOCK3 MAP2K4 LGALS4 MDM2 NAP1L1 SCGN EDDM3A FLT3 EFEMP1 RIC3 CCL4L1 PFKFB3 PDE11A TAPBPL NUDC DMKN FLRT3 RFESD STIM1 PPP2R3A CLIC1 NPTX2 CTNNB1 HHIP KLK15 LMAN2 NBL1 ARFIP2 YWHAE GDI2 MLN GAL3ST1 ARFIP1 PIK3R1 PDE2A MFF POGLUT3 ARPC3 SPINK5 NELL1 MMP1 PIP UCMA PCSK9 RCAN1 IL5 IL27RA SERPINB1 FLRT2 NRP1 EVPL MIMS1 DDR1 TEC PPIB SPARC MASP1 THSD7A CCL2 UMOD TNFRSF12A ASCC1 ESRP1 RFFL EIF1AD QPCTL PDIA5 LRRK2 ARRB1 RBL2 TMPRSS6 TARDBP CA11 TNFSF11 CYTL1 AGER TIGAR SERPINF1 PCOLCE2 PSG2 GPD1L IL13RA1 AKT2 CCL28 PFN2 UBE2G2 ESD ASPN UGT2A2 LYZ DERL1 HDGF PSAPL1 BTC BMP6 ATP4B MICALL2 CLEC5A SEPTIN10 RSPO3 CPB1 XXYLT1 CD200 CLMP MANBA QSOX2 CDC42BPB FLRT1 NUCB1 FKBP2 TMEM132C HINT2 DUSP26 SMPD1 TCTN2 C1QTNF1 DCP1A CD209 SPRN SCGB1A1 CLCA2 CA1 KPNA2 C1orf56 SVEP1 ADAMTS6 YWHAQ IL36A CCNB1IP1 HPGDS ABL2 ZNRF3 C5orf63 F3 SPACA3 GAL3ST2 A4GNT ELK1 ERCC4 CBLN1 EMC4 SLC6A14 GRB14 OLFM3 ELL2 DNER SMPDL3A ATP13A1 MOB1A ICAM1 MINPP1 MCEE LILRB2 MMP7 MT1F PSD METTL1 AIF1 SPARCL1 WFDC1 NDE1 STOML2 PRLR NCMAP TP53I11 FST RLBP1 CCL11 TINF2 SCMH1 MUSK CD27 TRIL NPTX1 CCL21 ANGPTL4 LRPAP1 DDR2 NUDT12 DPEP2 UCHL1 MRPL14 NMRAL1 CAPN2 F8 CLK2 DUSP4 AIMP1 APBB3 COCH NRAS ARL2 IFNGR1 TNFRSF14 ADGRF5 CFI FKBP6 SCO1 NSF MIOX SEMA6A TRIB2 GRAMD1C AIP SELL PCDH10 LRRN1 TNFSF12 TOR1AIP1 HLA-DRB3 NDC80 CAT DEFB119 NXPH3 CXCL6 PSMA1 JAG1 GSTM3 CSGALNACT2 IL23R NEFL CKAP2 COTL1 OCIAD1 SH2D1A SPATA20 CD96 INSR IL6ST RALA REG1A SYTL4 ARFGAP1 IL3RA GDF9 CDH6 CREB3L4 FN1 ICOSLG ACAP2 BMP7 APBB2 CDH2 CLEC12B CDH15 SEL1L2 DLG3 CCDC126 KIR2DL2 MMEL1 GPR68 RAB31 TRADD ASTL GRN FAM177A1 APOA1 IL17RD FCGR2A DYNAP GP1BA CRABP1 ADAM11 PCOLCE ADSL CD33 LRPPRC SEMA6B FOXRED1 CPM ACP2 CXCL5 PTPRH FBLN1 RIPK2 PLXDC2 LCT CTSS RBM28 KLRC3 TIE1 SERPINE1 RRAS2 YWHAB TCP11 ASIP JAK2 CLCNKB AHSP LPO ZPLD1 FCRL2 DEFA1 SLC30A3 SIGLEC12 PSMD1 SLC26A11 HIF1A MGA IGF2R KIN IBSP MFAP4 EPO C4BPA MAZ ITGB2 GCNT4 CRELD1 NAPB VOPP1 DPP7 PRDX3 KRT23 CTSA GPR135 IL36G CREBBP SLC5A8 COLGALT1 TMEM185A MET STAP1 SYNGR3 HS3ST5 NOG SUMF1 GEM THRA ATF6B ADCYAP1 FGFRL1 ASGR2 POFUT3 C1QC HBQ1 ADM IGFBP1 NMB PDCD5 C2 FRZB KLK14 PAPPA CD5 PFDN5 ACP1 PCSK1 ABO PRXL2A CKAP4 HERC5 GNS ANTXR1 USP21 AXL MANF TMPRSS11D REXO2 STK16 PCDHGC3 CDHR3 LEAP2 RMDN1 ADH5 HCAR2 NR3C2 SULT4A1 SMIM9 RNF13 PDGFD LMCD1 LGALS7B ERMAP BPIFA2 TMEM52B ZNF10 STX1A PLA2G7 CNTNAP5 MSN NEURL4 ANGPTL3 SLC14A2 EPHB2 CDCP1 DIABLO C10orf105 SH2D3C ZNF334 GSTP1 IL22 RNF146 ISOC1 LRRC37A2 UBXN4 ASGR1 AZGP1 C1GALT1C1 SNRPF FAM3B FBXL4 RAB18 JAM2 CCL25 TNFSF18 SELENOS KCNG4 EBI3 DPEP1 HSPA6 CD8B RNF149 FAM171A2 COL15A1 RRM2B OLFML3 PVRIG MAGEA3 NHLRC3 CLEC4A RAB14 HS6ST1 SMURF1 CLEC4G DVL2 FCRL4 NSDHL DDX23 WDR1 BCAR3 MGAT4A HPSE CDC25B IAPP LYVE1 ACE APOE SLITRK4 C14orf180 KLHL13 POMC ANP32B PENK TMX3 C5orf46 TP53 TF UBC HTR6 MAN1C1 RAD51D TSNARE1 PAM KIF3A SERPIND1 IL22RA2 ST14 TPST2 TNFRSF1B MAPK12 GGH BACH1 JARID2 TNNI3 TNNT2 HJV PPP3R1 SELPLG PCYOX1 MVK SERPINA12 RNF41 TPT1 B2M CUZD1 SFRP1 PLAU YBX2 SORCS2 NCF2 ZPBP NTRK1 FLNA LEMD1 SRL SLC3A1 CTRL GOSR2 GSTA1 TCN1 SET GRB7 RYK IFIT2 TAFA3 VWA2 C20orf173 SIGLEC8 PNLIPRP1 BID ADAMTS5 ENOX2 ADAM19 PMEPA1 PNPLA2 EHD4 UROS TNFRSF13B LRTM2 SERPINF2 OPCML TMEM106B SELE INHBB MRPL58 CLEC2D RAB5C MANEA IFNA7 MCTS1 IFNA2 AGRP ADI1 CCM2 TRH GPR142 MUC1 SRXN1 MPZL2 LIFR SFXN5 CTSH CMPK1 BACH2 CA10 GALK1 MFAP2 FUT3 CDSN IL7R MICA CTSB BRICD5 ERP44 KLK13 CEP57 ADAM7 PLIN3 CCL3L3 UBE3A POMGNT2 TWF1 LGMN CD163 RNF8 CD109 DAPK2 POGLUT1 AHSG ROCK2 TENM4 ENTPD6 CD200R1L MAN1B1 PKN1 NCOA2 NDNF GKN2 MAPKAPK5 ASAP2 HDHD2 CALCOCO2 CPZ TP53I13 EMID1 ROBO4 PXYLP1 IGF1R TEK SEMA3A SHMT2 ISG15 HSPA1L THSD1 SNU13 PDIA3 NAALAD2 RDH16 EDN2 MAGEA10 SPP1 FZD10 NCR1 CRP FAM3D GALNT11 PPT1 FCN3 C3 RPSA WFDC3 ATP1B1 ICAM4 CHST12 MMP19 ART4 ANGPTL7 ARHGEF7 AURKB PSME1 IL12B ROR1 UGT1A6 TNFRSF11A CETN2 RBBP9 AGA PDGFA PLA2G12B SLC35G2 TYRO3 CD63 DEFB121 GABARAPL1 ITIH2 CDH11 LRP1 CXCL1 TIMP3 MANSC4 CD99L2 LILRA3 ICAM2 ITIH3 GHRL CDC42BPA VPS29 ADGRF1 GRP MRM3 PDK1 FGF19 PRPF6 C1QBP POFUT2 PKD2 CFD IGFALS ARSB LRRC32 KAZALD1 FCGR2B CPVL TWSG1 JAM3 ARHGEF2 SERPINE2 ARF6 SIGLEC9 SELP CSN1S1 EPHA5 SERPING1 HPGD SMR3A ENG TMEM87B BTNL8 CDH3 CD36 PPIL2 TBCA LIF GDF5 HBZ CPXM1 CSF3 CSF2RA GDA NADK ZFYVE27 SF1 SERPINI2 ETHE1 H2AC25 GCSH DNAJB9 QSOX1 RAB35 IL7 STAU2 IGFL3 CXCL11 CD47 GFRAL TLR2 PUF60 SECTM1 HSD17B1 RLN2 RELB TRABD GABBR2 STK17B PSG5 EPHB4 RPL30 ICAM5 KIT CDH5 TFPI2 CRYZL1 EDAR NUP210 ERO1A CXCL12 EGF EPHA4 CCL17 SHANK3 RHOD PCDHB4 LDOC1 PKLR LHCGR DKK1 UBE2D4 BLVRA ZNF275 HMGB3 MYRF RNF122 MDM4 P4HB PLXNB2 XCL1 ELL OLA1 CDC34 AHSA1 STX1B IL33R MARCO TAPBP CHKB GRAP2 SMOC1 EFNA2 MST1 STX2 DSG2 ST6GALNAC1 TXNIP CCL22 SPINT2 ZP4 GBP6 ADRM1 LY6G6C VRK1 HRC GLCE MADCAM1 DEAF1 IL9 SIRT2 TESC ATP2A3 CHIT1 FJX1 PACSIN1 HTR2A PRSS2 GOLM1 FASLG KLRG2 BMP15 NRSN1 EQTN MFN1 NRXN3 DYRK3 SSR1 KIF22 AIFM1 MLEC MTPAP TNFSF14 IGLL1 DHFR HDAC8 ACBD7 DEFB105B SULF2 BOC NPPB SMAD3 FAM241A DLK1 FARS2 CTF1 PA2G4 L1CAM CYB5D2 C1R NPIPB3 MCF2L COX7A1 PCDHB14 TAX1BP3 PCYOX1L C2orf66 COX7A2L B3GNT2 BCAM PRDM1 NBR1 IL1B MAP2K3 MAPK8 PEAR1 HP OOSP2 ITIH1 IFI16 STAT6 TTL POLR1C GPC1 IL31 HTATIP2 COPS2 CD300E BIRC2 APBB1 TGM1 CD34

Column: 41467_2021_27850_MOESM12_ESM.xlsx-Data_10-Unnamed_12
Caption: clinical traits (Supplementary Data 8) and identified all genome-wide significant (P < 5 × **10**)  Supplementary Data 10
Genes (351): SIGLEC5 H2BC13 CRB1 ARHGEF17 GPSM3 APOE SKIC2 GP6 COMMD1 IGFBP3 SNX17 CTRB1 ARK2N NOS2 SIRPG CYFIP2 NDUFS1 LMNA SLCO4A1 SERPING1 YWHAB SLC35B4 CPS1 APOC1 NUP42 UGT1A10 PDLIM4 PRAG1 ATXN2 ABHD5 FCGR2B CIART TF NF1 MYBPHL CD109 IL23R APOB CPZ A4GALT ERLEC1 SLC25A11 XPR1 C20orf141 REEP3 MS4A6A EFEMP1 R3HDM2 IL33R ABCA8 PLAU EGF ZNF385B TNFSF12-TNFSF13 SMOC1 TRIM58 LILRB2 PDCD5 BTN3A2 GLRX RREB1 OR4A5 LPP FCER1G ZFAND4 PCSK1 RHOA PLCL2 HLA-A TERT MEF2D CCN3 CETP XXYLT1 ZZEF1 ENTPD6 APOA1 ZCWPW1 ADAMTS5 DEFA5 ZFPM2 RSPO3 PTPRC ADAMTSL4 MICB MACROD2 FSHB SPAG7 MEF2C PLTP VGLL4 STAB1 ST6GALNAC3 ST6GAL1 ARHGEF3 HLA-F CELSR2 SPI1 PDLIM5 RIBC2 PANK4 OVOL1 IL7R ICAM1 CD163 ZNF335 CMIP SLC22A4 NOB1 MSMB PTPRJ FOSL2 ATG14 EPB41L5 RPN1 SCAND3 SLC7A10 COPZ1 TAT NFE2 HLA-DRB1 PILRA ZFP57 ATM BSN HHIP MFHAS1 CYTL1 CDKAL1 RNF43 B4GALNT3 PBRM1 SHBG ASPSCR1 CCRL2 FARSA PMFBP1 CX3CL1 ITIH1 KALRN APEH HLA-C SLC9A4 NAV1 LMAN2L ZPR1 IPPK C3 CD33 PDIA5 GRID2IP C1orf105 VPS11 SZT2 LIPA EXPH5 RASIP1 AGT RP1 HCK ACTN4 JMJD1C RMDN1 CPN2 LDLRAD3 NRG1 TMEM132C APOC3 SERPINF1 TMEM97 DLG4 C19orf33 WDR5 UMOD TEX35 MROH8 C4BPA PTPRN NPNT RHCE MCAM HBS1L PNPLA3 METTL25B RPS9 BOC PSORS1C1 ABCA6 TNS3 C12orf43 CTDSPL FRZB SLCO1B1 COL15A1 HS6ST1 SEMA4A AQP10 RIMKLB KLHL42 EML2 FREM3 DOCK7 ERI1 AGER BRD1 TFR2 ZNF318 NADK SCIN SLFN14 PCOLCE2 PPARD SIK3 PCSK9 PRDM16 GNG4 SWAP70 B3GNT2 RHOF HLA-DQA1 MED27 ABO NEDD4L SERPINA1 IL17RD BIN1 ACKR1 INHBC PHC1 GRK5 CENPP SH2B3 GC CEBPA GNB1 CYP4F2 HECTD4 ADH5 LIPC MGP PLXNB2 SUFU PSRC1 LRRC36 HRH1 IL6R HABP2 MFAP2 PDILT FUT1 C3orf22 LYZ ZSCAN12 MPO SLC5A11 YTHDF3 LTBR MCM6 HFE CA1 MACO1 VTN RPAP1 FN1 QPCTL FPR3 CMKLR2 PCIF1 GALNT2 IL18R1 BUD13 SHISA5 CFH QSOX2 GCKR KDELR2 FCGR2A GFI1B MAU2 TRIP12 NAA25 MANEA SVEP1 SPHK2 MICA MSMO1 TSC22D4 RPRD2 MAF SUGP1 OR4C46 ERAP2 ADAM19 CFI HAPLN4 BRD3 FUT2 TASOR2 DCPS H2BC4 B4GALT1 PPIP5K2 TMEM266 ABCB6 SBF2 ACKR2 NELL1 WDR73 ALDH2 PXDN RNPEPL1 IZUMO1 SLC35D2 TMEM106B MERTK SMAD5 SIRPA TMEM50A ZNF485 ARMS2 DNAJC13 SPHK1 BMP6 ITIH4 FLRT2 CCDC71L ZNF184 GYPE CTSH SIGLEC9 TNFRSF11A MAP3K19 GLI2 AFF4 MMP3 RAPSN SFRP1 CISD2 RAB15 USP1 BRAP SCNN1D CTRB2 IFIT1 PEX12 POC1B PRPF3 TXNL4B HLA-DQB1 SLC22A5 EMC3

Column: 41467_2021_27850_MOESM5_ESM.xlsx-Data_3-Unnamed_3
Caption: We performed a GWAS of 4782 serum proteins encoded by 41**3**  Supplementary Data 3
Genes (2059): LRTM2 CTSL IGFL4 SSR1 ALPL L1CAM THRA SLC6A14 NMB CAMK1D STAT3 WNT5A ASL RDH16 ARHGEF2 RNF41 PSAPL1 USP25 PKD2 GHR C3 CTSD FKBP2 NXPH1 ARL2 MICOS10 CFB S100A7 AGER C1QL2 MYRF BID TCEA2 NDUFAF8 PDCL2 PPIB IGLL1 SAA1 ATF6 IL18RAP CLEC11A PPIL1 F3 ATP1B2 MAX CDK2AP1 ALOX15B KPNA2 ARSB ITGB6 AKT2 METTL1 CASP2 PTPN4 C5 KCNG4 CLEC12B C1QTNF5 TNFAIP8 NCAM2 USP21 CROT SPACA3 TMEM52B DEFB4A EPHB6 PLA2R1 MUSK RCN2 MMP8 INPP5E CRYZ DYRK3 RFESD SPATA20 PEAR1 LBP CKAP4 GPC5 RABEPK PLA2G12B SIGLEC6 ACHE CCL7 CLEC4C IL15 IL19 CPQ HINT2 COX7A1 ST14 KRT23 MMP7 RRM1 TNFRSF11A PTGFRN CDYL2 ISG15 MYZAP CCL14 ECE1 FLT4 PPT1 NAT1 RNF122 SERPINA10 ICOSLG ADAM7 CXCL1 MANSC1 EIF4EBP2 NPC2 KCNE2 SIGLEC14 ST6GALNAC1 ANGPTL7 BAMBI NTRK1 GCSH GBP6 FLT3 ITIH2 PUF60 PSG2 CCNC DVL2 CRTAM ACP6 PIP SCARF1 BTD THPO TNFRSF14 KRT5 EPHA2 DDX23 TMCC3 SFRP4 TFRC SOCS3 CLEC12A GABBR2 HTR7 HJV ADGRE2 TPM3 GSTP1 PSG6 CLEC7A GSN CNTN4 KIF3A WFDC3 CLK2 UTS2 LYVE1 CD58 ARL1 CRLF2 ENTREP1 WIF1 UBC FAP MAPK13 RIC3 AIFM1 ENAH MMP10 RACGAP1 MMP14 HIBCH SNCA DAPK2 IL21 LRPPRC ADAM19 FAM241B NFU1 VCAN CLEC2L KIAA0040 CA1 CTSZ RAD51 GDF5 MACO1 QSOX1 MADCAM1 PCSK9 EPHB3 MST1R STX8 MET CD84 CRP IL17RB ADH4 REXO2 MIOX NLGN4X TMOD3 CPVL SMIM13 SERPING1 DPEP2 RGS8 STX1B DCBLD2 DEFB105B PRG2 LMCD1 IGFBP3 RMDN1 AKR1B1 SERPIND1 ELL RGMA ATG5 ADA2 GRAP2 GAL3ST1 SPACA7 IDUA SH2D3C CTSF LDOC1 NPPB DPYSL2 GALNT3 CRIM1 LYPD3 TGFB3 F8 MOB1A PSMD9 BMP4 FGFRL1 DEFB129 CLMP CGREF1 CCN6 PMEPA1 CD4 CDCP1 TYK2 PGLYRP2 LRRN1 QPCTL PCDHA7 TNFRSF8 MFAP2 ENOX2 DERL1 CAMK1 MYC CPN2 SURF1 CCN2 TOM1L1 PYY CXCL11 SEMA4C ST6GALNAC2 ITIH3 RLN1 LRP2 NBR1 DBNL SCARF2 LGALS3 PEX39 CD47 SVEP1 ERCC4 ARSA STMP1 LRIG3 DDR2 DEFB118 HMGN1 LGALS2 SLITRK3 TXNIP FCRL1 SEMA6C ELL2 KCNA10 SHMT2 ROCK2 LANCL1 AGGF1 MICA NDC80 RMI1 CA6 CPT1B ACP7 SHMT1 LRP1 PNLIPRP1 AHSG NAB2 CLEC4A C1RL HBE1 STAP1 MYNN IGFL1 TEK NR3C2 NAAA AIP NAGS VTN TP53I11 LRRC4C COPS7B HSD17B1 UGT1A6 CSNK2B CERT1 FMOD LILRA3 RPS6KB1 IL9 GPLD1 LRRC74A ERAP1 ASGR1 ARPC3 LECT2 PRTN3 SPINT3 APLP2 TOR1AIP1 HNF1A NDUFS4 CAST GREM2 KERA ANTXR1 TNC HSPB1 TMIE GP1BA TNFSF12 AKR7A2 RSPO3 ALPG SCMH1 PRSS8 FAM171A2 SERPINE2 KLK8 FN1 CRISP2 CDC42BPA DSC1 SLPI LMAN2L MICB MATN3 IL36R LEMD1 MTPAP TLL1 DNAJB14 CTAG1A LMAN2 ERAP2 UGP2 ZNRF3 COL11A2 CPNE1 SORCS2 POFUT2 FCER2 FBN3 CEL ARRB1 MMP9 IL34 NRAS EDA BMP6 YWHAB CFH CHKB AOC1 ADGRE5 NDE1 ART4 NCAM1 FAM241A ARL3 DLK2 ERO1B CD274 ANKRD27 GSTO1 IL15RA LHCGR WARS1 PPARA UPK3BL1 CFTR CX3CL1 DNAJB9 ARFIP2 SERPINA7 SIRT2 THYN1 EPHB4 MAPK3 HSPA1A CD8A IL1RAP MYOM3 FETUB FCRL2 FARS2 NEURL4 TBL2 ZNF276 EDN2 IL23R TNF PPP2R3A C1QC ETNK1 MAN1C1 GPNMB HNRNPM ALDOC PI3 ECH1 SERPINA3 ELF5 EVA1C CCDC50 AXL POSTN TIMP2 DKK3 PRRG4 TPMT DEPP1 PEBP1 ASPH CLPSL1 CSMD1 GALK1 PXDN MATN4 FSTL1 PLAT TMEM185A OAF METTL24 S100A4 EFEMP1 LGALS7B FLRT1 RHOD OSM RSPO4 PRPF6 MPZL2 ANXA2 MAZ GZMA DNAJC11 CST4 DCN IL17RA SWAP70 SLURP1 TMEM106A MCTS1 DEFB113 ASIP COL15A1 PAPSS1 LAG3 DLL3 CBR3 PDIA3 UBA2 ATP4B NAGPA CCL25 LGALS4 CCL5 PCDHGA1 WFIKKN2 KDR KLRG2 BACH2 APOH SYTL4 FNDC5 SLC3A2 PSMD11 IFNA2 RNASE4 ENTPD6 KLK6 CRAT MSN SERPINA1 IL27RA VEGFD GLTPD2 NTNG1 CRIPTO SCGN EMC4 S100A13 PLIN3 GDF15 GSTA1 MAP2K4 CDON IL7R CYB5D2 HERC5 NAB1 MAPK9 PCDHB14 SCGB3A1 SNRPF HHLA2 MCL1 CRHBP PRKCSH CREB3L4 PTPRR TRH RAD51D SEMG1 CCL19 TAGLN2 FTMT DCP1B KIR2DL2 GCNT4 IGFBP7 TIMP3 PDE3A UBASH3B CPB2 UFC1 CEND1 LIPA MRPL58 AXIN2 SULF2 ATP13A1 CLCNKB MOCS3 TFF1 UBE3A MAP2K2 BST2 ERP29 TNFRSF1B JAM2 GNS FZD10 CHST15 NRXN3 OBP2B CCNB1IP1 FCRL4 LRRC37A2 NID2 PRLR GRAP A4GALT CPA4 PLAUR CDC42BPB PRSS57 CLEC4G CHL1 DKK4 XXYLT1 SIRPG PDGFD SOD2 GIP KIT KYNU FAM177A1 SNU13 FRZB MMRN2 LHB APOB UCHL1 HERC1 ANXA6 PCOLCE SIGLEC10 CUEDC2 ADAM23 ITSN1 ECI2 GPI REG3G SELP SLAMF7 DHX8 MIMS1 IDS PRDX3 DNAJB11 B4GALT7 GRB7 TBCE PFKFB3 EDIL3 MNX1 TRABD SKIL PTPN1 CNTN1 RYK C2 PTN BGLAP NUDT16L1 IL12B EID3 FKBP6 RAB17 CSF2RB SELENOS IRF6 PSMD1 DRAXIN LAIR2 BMP15 SGK3 TMEM132A LRFN1 KRT7 EVA1B COLGALT1 RAB14 PIM1 ASPRV1 PTPRH ZP4 ACBD7 UBE2D4 ICOS RTN4 SYNCRIP APOE RAET1L HPX SUMF1 STIM1 RPS10 APLN CSF3 HRC SFRP2 LUM NT5C CCK RSRP1 CHST11 ROBO4 TIGAR ADGRF5 SRL IL3RA MRAP BCAR3 GPX7 THBS2 MANEA PZP HPGDS CBLN4 EDDM3A TAPBPL CD244 IFIT2 KCNMB3 INHBB LDHB PLA2G7 LIFR RLBP1 WNT3A PSMA1 ENPP7 B3GLCT IGFBP6 SCUBE1 APOM ANGPTL1 RAB18 TREM2 XCL1 RAB31 CHGA FAM20A KIR2DS2 LRP11 GAL3ST2 SHISAL2B RAB27A BMP10 RBM28 LPO GRB14 IFNA10 TGM1 SNX7 ADH5 FKBP7 ADM NXT1 BPIFB1 NPIPB3 TGM3 MSMB KMT2D SCARA5 BMP7 CA11 C6orf58 TXNRD1 LILRA6 IFI16 CHI3L2 PAPLN SEC13 C3orf18 COX8A PREP ID2 PPP1R3B CHRDL2 UFM1 CHIT1 FAM174A KLK15 GPC1 GABBR1 SERPINE1 NCF2 DPT AFM PRCP KRTDAP EGF CTSA POMGNT2 IL22RA2 MGAT4B SELL LGALS9 ST3GAL1 SIRPB1 C20orf173 YWHAQ VEGFC PRDX6 ZFYVE27 NCR2 PCDHGA11 CCL16 CRLF1 PRG3 RPL30 CRABP1 B4GALT2 TNFRSF13B DEFA1 ENTPD3 SFXN5 CRYZL1 ADI1 PCOLCE2 TCTN2 SLC14A2 CFHR5 ERMAP CDH3 C9 HGFAC FJX1 DEF6 LRRK2 FCRL3 TIE1 CNDP2 MXRA7 IGF2R POFUT1 DEAF1 SMPD1 PCDHB4 H2BC21 CUZD1 ATP1A1 GSKIP MVK CCN4 NAPB NUCB1 ABL2 HP TBX22 ANGPTL4 SERPINB1 ARHGAP1 CTRL SLC26A11 RPIA CDH15 GGH MRPL55 CTF1 ACP1 SF1 MYCT1 PPP1R14B TMEM132D SMURF1 S100A5 MED1 FTCD COMP IL10RB MPO TIMP4 ADAM22 SPOCK3 KIAA2013 DCUN1D5 SLC5A5 ESRP1 C1R GLCE SLC3A1 COL20A1 CD8B CFC1 CTSH DLK1 PNLIPRP2 CA4 HPGD HAAO CCL23 QPCT ARHGEF7 SCGB2A1 TKT SERPINF2 GRAMD1C NPTX1 ITIH4 MGAT4A TPPP2 CABP7 RECQL GCH1 CACNA2D3 ESAM GOLM2 GFRA1 MAGEA10 AZGP1 MFAP4 KISS1 FCGR3B ASH2L HNRNPC KPNA4 GCNT2 GSTM3 PLXDC1 C1orf185 FAM3B PKLR MASP1 GCK DNAJC10 C8G HMGB3 WFIKKN1 GPR101 TFF3 NOTCH2 DHFR LAMTOR3 NFASC IFNA7 BNIP3 MFN1 LRP8 IGFBP5 B3GNT8 SETD2 DEFB1 CCN5 SMIM10 RAB39B VCY EQTN IL10RA NSDHL NUP210 NME2 IGFL3 NPTX2 CHI3L1 B3GALT2 LSAMP DUT C10orf105 FASLG FLNA ECM1 ACE LY9 SPTLC2 CD63 NPW TMEM38B ASPN STX2 POMC AP4M1 ARHGAP45 APBB2 PDGFRL STK16 ANG LMNB1 HPSE SIGLEC7 VWC2 APMAP PRXL2A MT1F MIF GPD1L CD300E DCK BIRC2 ICAM5 DMKN ICAM4 CDC25B LDLRAD4 VAPB JAM3 IGFALS TREML4 AHSP MPZ CFI OPCML SENP7 DNAJB12 RBBP9 IL6R AAGAB MCEMP1 HTN1 CETN2 SEC11C EFNB2 CPM BACH1 CNTNAP2 TCN2 MFGE8 KIR2DL5A MFAP3L GSTT2 KLHL13 CD5L GXYLT1 IGFBPL1 ELK1 CCL11 TPSB2 AMY1A NR1H2 RBL2 HBZ ARFGAP1 HSD17B14 GSTM1 GDI2 PRSS2 YWHAE PMEL CRISPLD2 HBQ1 GRP CDH2 SEMA4D CD163 MUC1 DEFB119 SUN3 DEFB132 RASA1 ST3GAL6 VOPP1 GALNT2 CBLN1 PSAP CASQ1 HAT1 TYMP DRGX PSG3 C4BPA PSD2 TBCA IL22 ELAPOR2 PLXNA1 ACAP2 MMP19 GUCA1A MBD4 IL13RA1 NAP1L1 PCYOX1 VPS29 PPIE MDH1 DKK1 IL17RD FOLR3 HDGF PDLIM4 ST6GALNAC6 CD59 CST1 DKKL1 PSG4 RNPEP IL22RA1 CEACAM1 TPST2 PSMD7 ARF6 PCYOX1L GNLY ZBTB33 BPI SULT4A1 SELPLG YBX2 ADH7 TRAT1 MMP1 TMEM87B ASTL TMEM190 RUFY1 C5orf46 STX6 KIF1C CXCL5 CD200 STOML2 UBXN4 PRSS27 CDH5 PCDH10 H2AC25 AQP4 ADAMDEC1 SEL1L2 APOC3 SLITRK4 RALA FCER1A RPLP2 RNF146 EEF2K LILRB3 LRRC4B IL31 CDKN2B C17orf78 YBX1 RNASE3 GPHB5 MAP2K3 BDNF HBD PDK1 TNNI3 ARG1 CNTN5 ENPP5 PDCD1LG2 SH2D1A IL1B PKN1 TNXB FAM209B MCEE CEP57 ISOC1 CREBBP RAG1 BTC PRSS22 RET CAMP TPST1 CFD NHLRC3 PRELP CD300C DUSP26 DES PKDCC CXCL8 PLXNB2 EIF1AD PTGR1 SEMA3G TMEM230 CSTL1 SEMA3E MANSC4 SPARCL1 ADRM1 CCL3L3 DSG2 SET EXOSC1 SIRT5 FAM174B SPINK2 TRADD CXCL9 JARID2 CRABP2 MCF2L PIK3R1 PDE11A FOXJ2 EFNA2 AZU1 STAU2 CREG1 BAG4 CD99L2 B4GALT3 SIRPA ADSL OLFM2 FOXRED1 PRRG1 PLG FAM171B IGF1 TINF2 IFNGR1 SFN NRG4 VARS1 CADM3 GDF9 SPINK1 SLC25A18 IGF1R SCGB1A1 DDX46 MRPL14 MDM2 JAG1 SCO1 AMELX CD33 TRDMT1 PF4V1 EMILIN3 HNRNPH1 MAPK14 LILRA5 ACP2 LIPN ADGRF1 CAPG EMID1 AMH CD109 ZNRF4 EGFLAM SULT1E1 CRTAC1 PPID IBSP SPAG11B GALNT11 NPNT LOC102724197 PDGFA ADAM12 CNP KLHL12 TAC3 ADAMTS5 DEFB131A RBP7 APOF EPHA1 WFDC1 SCG2 CFP BCAM EPO SIGLEC12 FUT3 CD70 NSG2 TENM4 APOA5 FUT5 TNFRSF19 SCIN GLT8D1 C1QBP BTNL8 EHMT2 B3GNT2 CNDP1 APBB3 UMOD TXNDC5 FCN3 ADCYAP1 CTSS CNTFR C1orf56 HCAR2 CLPS GHRL MINAR1 SYT11 APBB1 MCFD2 IL7 S100A6 C19orf18 SMR3A POLR1C MGA ART3 COPS2 PSMA7 JAK2 OOSP2 SIGLEC11 CDC34 CD7 ANXA10 APOA2 DPEP1 RBM19 CHMP3 SERPINF1 GNPNAT1 PDIA5 JAKMIP3 GRN ASAH2 GEM CD14 ACY1 C1QTNF9 CHST9 SLC22A16 CALB1 DNAJC15 NCK1 TEX29 VEGFB FLRT2 ALB CTBS GC FUT9 PLCG1 NXPH3 FST EHD4 PON1 TP53I13 WFDC13 CD3G CCL21 KMT2C CTSB TDO2 HDLBP PLAU DNAJB2 B3GAT3 EMC1 PGM1 CLIC5 TXNDC15 PIGA GOLM1 LTF ETHE1 MTHFS MFF CDSN F10 S100A12 RPN1 PSD LYZ VWF DNER EPHA5 MDM4 SIGIRR KLK13 SPRN EDDM3B CD209 RAB5C PGK1 MSTN FGF7 HIKESHI APOA1 SHBG PCDHGC3 STX7 HGF TSNARE1 IFNAR1 MAVS TMPRSS11D SMIM9 CD27 COX7A2L SERPINA4 LILRB4 LILRB2 EDAR AKR1A1 NLGN3 TNFRSF10A ICAM2 LST1 NPFF ZPBP2 CKAP2 NME1 NEO1 CCL1 TAPBP TF CDHR1 RAB6B PAXIP1 COLEC12 LRIT3 IL5 TREM1 LAYN HNF4A LEAP2 DCP1A STX1A THBS4 SPP1 UGT2A2 CETP SYK CD200R1L ARMC5 RPSA LRRC25 ABO BCHE TNS2 RAET1E TFPI APOL1 CAPN2 CBR1 JAML EIF5A2 ADAMTS6 ENO2 PTPRN2 SCP2D1 C1GALT1C1 POGLUT3 NRSN1 TNFRSF11B FABP1 MB GPR142 WFDC10B CCDC126 IL11RA ESD INPP5B GALNT10 TWF1 PIN4 PDCD5 FAM151A LGALS3BP CA2 KCNIP1 GPR68 SMAD3 FGF10 CSN1S1 FGF19 WNT7A BLVRA OXT FAM163B ENG SIGLEC9 GCA ANKRD46 CKM TCP11 CXCL6 CCL22 SMOC1 ROR1 SEMA5A SERPINA5 F5 DYNLL2 ALPI BST1 TFPI2 KLKB1 CCL13 PLBD1 ARL11 HAVCR1 COTL1 SUSD2 C1QTNF1 FLRT3 THSD7A COL6A1 F11 SPINK5 STX3 NLGN2 NDUFB4 KLK7 COLEC11 F13B PNPLA2 COL9A2 ERO1A IFNLR1 SERPINA11 SUN5 IGSF9B CTXN3 PARP11 KLRC3 REG1A ASCC1 AMBN C1S SIGLEC8 TMEM9 IL25 MAN1A2 MMP12 LCT RAP1GDS1 DDR1 QDPR CLEC5A PLXDC2 SHISA3 TREML2 MMP13 ACYP2 AKT3 SHANK3 COL18A1 RARRES2 FGFBP1 CA10 CCL27 MBL2 CPB1 FCN2 ITGB2 ICAM1 NSF SF3B4 CRYBB2 LRRC24 ELANE RAB35 SMPDL3A UST FAH FAIM VSTM5 B4GALT1 TMEM106B ASGR2 CCL17 FLT1 FGFBP3 PCSK7 ARHGAP30 HLA-DRB3 KAZALD1 B3GALT6 GRID2 SLC30A3 PLA2G2A IL36G MPG RFFL WDR1 CD5 MANBA PSME3 GPR135 IL32 CLCA1 ANK2 BCL2L2 SEPTIN10 PROK2 EPHB2 FOLH1 PCBD1 STIP1 TNFSF14 ZPBP LGMN MGAT2 MAPKAPK5 CCL28 SPOCK2 EHBP1 RRM2B MMP3 GZMB CNTNAP5 OCIAD1 ULBP2 DNAJC4 KLK10 MAPK12 MANF C1QL1 PAPPA IL1R1 CFL1 GDA CD34 H6PD KITLG AIF1 GFRA2 ISLR2 RMDN3 KLRB1 CPXM1 PVRIG MGP SLC35G2 PPP3R1 SLITRK1 HTATIP2 SPON2 CA8 VSNL1 CTSO EFNB1 C14orf180 ACE2 CXCL12 BRPF1 CXADR CD74 CD200R1 RELB PNP TGFB1 DUSP4 UROS PCSK1 EVPL SERPINI2 GPC3 SAT2 RAB26 FMR1 EZR KIAA1549L AURKB PSME1 KNG1 ZAP70 HIF1A RFXAP TNFRSF18 BGN BRF1 F9 CNGA2 ZNF334 FXYD4 CD300A CST5 VSIR LRP1B HSPA1L TNFRSF10B SMDT1 ANAPC7 B4GAT1 PDXK PPBP MSR1 GNRH1 UNC5C ANGPTL3 PDGFB TESC OLA1 UQCC3 BPIFA2 BCL2L1 SEMA6A ARFIP1 CSF2RA PTK6 SFTPC DYNAP SPARC TLR2 PRB4 CXCL16 RELT TNFSF18 ADIPOQ DLG3 TRIL CRELD1 STAT6 POGLUT1 PTPRU HS6ST1 PROC HAVCR2 MAPK8 RBM24 ZG16B TPM2 AGA MARCO C5orf63 PENK IGFLR1 CCL15 TUFT1 TEC GNPTG PLOD3 HS3ST1 NRP1 COL26A1 SULT2A1 PGLYRP1 NBL1 ADAM11 TPT1 ANGPT1 SFTPB GOT1 CALCOCO2 PPY NOTUM SYNGR3 OCRL MPIG6B CAT LRP12 NUDT9 FAM3D BCL2L10 CD48 NPTXR NADK AGT TRIB2 GABARAPL2 MLN OLFML3 CCL3 ERLIN1 LRRC32 KLK14 TIRAP PFN2 PMVK ASAP2 MILR1 IL18R1 PXYLP1 RNF8 KLK12 KLRG1 MAGEA3 PTGDS PDE2A CFHR1 SERPINA9 LARGE1 FBLN1 NTM TMX3 CLC NOG TAFA3 AMY2B SOST FGL1 NTN4 HMGCS1 GOSR2 DKK2 PIR BIN1 OLR1 IGDCC4 NMRAL1 CDNF CHST12 UXS1 SIAE RNASE2 CFHR4 PCDHA4 CD96 DPP7 IL12RB2 SEMA3A C2orf66 CNTN2 BOC CSMD2 RNASE1 GP6 KIF22 KIN CD40LG LIF FAM163A NAALAD2 CTNNB1 FRS2 VDR SFRP1 TPI1 PILRA PAK3 RNASE6 BAG5 EPYC FBXL4 NCMAP RCAN1 PRH2 CEACAM7 BRICD5 GKN2 GLO1 CHIC2 CSGALNACT2 NQO1 SEMG2 RNF13 ENTPD1 CCL2 PDIA4 PSG5 NUDC ZNF10 HRG CDH6 PCDHAC1 CTSC MRPL33 LILRA4 PDGFRB PLXNC1 MAN2B2 SPINK9 SPINT2 CDH7 TREML1 SYT17 CPE CLEC1B B2M ACP5 OSCAR AGRP TXNDC12 IL5RA PACSIN1 TGFBI CLEC3B SPSB1 C7 SPINT1 BAGE3 ISM2 GALNT16 CCM2 MINPP1 DEFA5 LRIT2 TST NGFR RIDA ECRG4 IL33R INSR RLN2 LRRC52 TNFRSF12A IL36A VSIG2 ZPLD1 HS3ST5 CST7 EVI2B CDH11 NCOA2 CELA1 ANP32B F7 NCR3 FCGR2B HTR2A TMED10 ARK2C ALDH3A1 COXFA4L3 CLEC6A A1CF HSPA6 LRRC19 DIABLO RRAS2 ZNF275 IGFBP1 CDHR3 MAN1B1 PSMB1 CHRDL1 MST1 CTRB2 TNNT2 DEFB121 FUT8 ATP2A3 TCN1 OMD A4GNT NTN1 RARRES1 POFUT3 IAPP HTN3 TXNDC11 GZMK TENM3 SERPINA12 COL1A1 AP1G2 TMEM132B DYNLRB1 NEGR1 BCAN MIA ADAMTS13 PDGFRA ERP44 MICALL2 PIK3CG VWA2 RNF43 P4HB NPPA M6PR LEPR TNFSF11 PPIL2 PCDH9 CST3 CD177 CLCA2 IL16 CLIC1 PRDM1 CST8 CCL18 NELL1 CDH12 NQO2 VEGFA CTRB1 MUL1 NXPH2 SPON1 PCDHGB4 APCS SECTM1 VRK1 SRXN1 NEFL EPHA4 GFRAL STK17B PA2G4 THBS1 LAMC2 SPINK6 FAS MRM3 GRIA4 CST6 CCL8 SOD3 CST2 DSG1 UBE2G2 CD36 QSOX2 TARDBP PSG9 ITIH1 IL6ST TMPRSS6 PAM PPA1 AHSA1 IL1R2 OLFM3 PFDN5 HNRNPAB HDHD2 HSP90B1 H2AZ1 PTHLH TNFAIP6 RNF149 CD55 GAA VNN2 PIGR NCR1 CLEC2D NAGK MLEC CLGN AIMP1 COLQ KLK11 CTSV FCGR2A LGALS7 LILRB1 MBD1 XG DTX1 CYTL1 CLEC4E SPHK2 LILRB5 RRBP1 FGFR3 SCGB1C2 HHIP CCL4L1 PDILT VWA1 THSD1 SULT1B1 TAX1BP3 COCH ATF6B LY6G6C KLK1 TP53 HBEGF RIPK2 SCG3 TNFRSF1A CD40 TMEM132C LRPAP1 SELE C11orf87 RTN4R NFKB1 MMEL1 EFCAB14 SLC5A8 ENTPD5 ENDOU B4GALT6 VIT HDAC8 UCMA CMPK1 NID1 EBI3 BPNT2 DGKB ALDH1A3 GNMT FCN1 SEMA6B WFDC5 ATP1B1 HTR6 NUDT12 LRRC15 NDNF

Column: 41467_2021_27850_MOESM14_ESM.xlsx-Data_12-Unnamed_7
Caption: so with a more stringent coloc prior selection (Supplementary Data 10 and Supplementary Fig. **12**)  Supplementary Data 12
Genes (69): CCL11 SERPIND1 IL3RA HP ICAM4 PCSK9 CD36 IL18R1 IL23R SMOC1 APOL1 CAMP CEACAM1 GC HBE1 CPXM1 CTF1 RMDN1 FRZB ADGRF5 GP6 S100A13 UGT1A6 CRELD1 CTRB1 APOE AMBN ENG IRF6 HAAO ROBO4 TIE1 KLRG1 CKAP2 CTSH CRYZL1 TREML4 DEFB131A EPHA4 RLN1 PAM LILRA3 LILRB5 TXNDC12 NOG ISLR2 CFHR4 CDH5 ANGPTL3 APOB PA2G4 ICAM2 AIMP1 CYTL1 POGLUT3 FKBP7 TBCA SPARCL1 CTBS SNRPF SELE UBA2 BIRC2 HGFAC ICAM5 CDSN SEMA6A CD209 PSME1

Column: 41467_2021_27850_MOESM15_ESM.xlsx-Data_13-Unnamed_3
Caption: colocalized proteins and 37 phenotypes that were measured in the AGES cohort (Supplementary Data **13**)  Supplementary Data 13
Genes (1042): POGLUT1 S100A13 PPP3R1 CAPN2 MCTS1 OPCML NRAS IBSP SVEP1 MAP2K4 CNGA2 SIGLEC9 MT1F CTSB IL22 COCH KLRC3 BMP7 APOB CD209 CPZ ATF6B CTXN3 KRT23 EQTN AZGP1 B2M IL5 AIP ARFGAP1 BMP15 POMGNT2 KDR HPGD GLTPD2 GALNT2 PENK CDC42BPA FCRL2 NOG IRF6 CALCOCO2 ACAP2 TREM2 NSDHL PIP ATP1B2 ERLIN1 LGMN SERPING1 FJX1 GHRL DSG2 BRF1 BTNL8 SPARCL1 ICOSLG GPNMB MBD1 CD200R1L ITGB2 IL36A MRM3 MMP7 TNFRSF1A STAU2 YBX1 SEC11C NBL1 PPA1 CBLN1 SEMA6B YWHAQ OSCAR MMP19 C20orf173 KIF1C ANGPTL4 EFNA2 ATP13A1 TMEM52B AGRP MFN1 BTC MUC1 ITSN1 MSN IGF2R SERPINE1 APBB3 ACBD7 IL13RA1 RLN2 RAB5C KLK14 M6PR FTMT TMEM106B ICAM4 AMH LILRB3 PKN1 GSTP1 APOL1 VRK1 CKAP2 OOSP2 IFNA2 HAAO NAB1 APOE LMCD1 PRXL2A NPFF VWA2 GCNT4 NEFL TMEM87B POGLUT3 MDM4 QSOX2 ARHGEF2 TMX3 ANGPTL1 NEFH CPVL GPR68 IL1B BIRC2 AHSA1 RRM2B TCEA2 CTNNB1 MST1 UBXN4 ZFYVE27 HDGF SMPDL3A CCL2 IL6R NCOA2 NUDT12 ARFIP1 GP6 PSME1 LRRC32 ECI2 DEFB119 NRSN1 RIPK2 MANBA F13B HTR2A LY6G6C YWHAB EPYC RPSA SELL GAL3ST1 JAG1 PVRIG MICALL2 VPS29 UGT1A6 APBB2 DUSP26 ENOX2 SELE C1QTNF5 STAT6 CDHR3 PSG2 USP21 UBE3A TEC GP1BA FZD10 VWF CDKN2B CDH5 YBX2 TNNI3 CLK2 CD27 TENM4 STX3 NELL1 B3GNT2 C1QBP CXCL8 CA10 EPHA4 CRABP1 ADGRF5 LRRN1 DEFA1 CUZD1 PLCG1 A4GNT CEP57 TNNT2 BID EMILIN3 ZP4 PRDX3 LEAP2 RRAS2 PCSK9 A4GALT SERPIND1 ACP2 STOML2 JAM3 CPM GRAMD1C ST6GALNAC1 KIR2DL2 GDI2 PSG5 MGAT4A TPST2 RABEPK KLRG1 LRRC37A2 FAM3B CNTNAP5 VEGFA SCMH1 NADK ESRP1 HBD GALNT11 GEM AHSG EFEMP1 PCDHGC3 ADI1 QSOX1 NUP210 TNFRSF12A CD63 UGT2A2 UMOD SMURF1 MSTN FUT3 CXCL5 PDIA5 DNAJB11 ADSL TARDBP CCL22 SCGB1A1 FGFRL1 PMEL RMI1 CSNK2B NCR1 CHST15 CSF2RA SERPINF1 PCSK1 ELK1 IL6ST LILRA3 ICAM1 MET RLN1 COX7A1 CYTL1 TNFRSF11B LRPAP1 VSTM5 AIFM1 CSTL1 ELL HHLA2 PLA2G7 NDNF SET RAB14 DDR2 TLL1 MMEL1 SCO1 C7 ASGR2 KIT CLCA2 C3 TNFAIP6 TBCE PCOLCE INHBB CD58 TPT1 MUSK SPINK5 ART4 CLCNKB SMR3A SERPINE2 KCNA10 CLIC1 EMID1 C6orf58 ESD SLC30A3 FAM171A2 CCL3L3 MRPL14 SLC26A11 PILRA EVPL HMGB3 SPARC TNFSF18 TYK2 PDIA3 SLC6A14 EBI3 ROCK2 DEAF1 GFRAL HSD17B1 CDH6 FRZB IL22RA2 LRP1B LRP2 SECTM1 BCAR3 MAPKAPK5 FLT3 CXCL12 CFD GPR135 TNFRSF10A LILRB5 ASGR1 CKAP4 CDHR1 SPINT2 IL36G TSNARE1 MPZL2 PIK3R1 KRT5 TXNRD1 PXYLP1 DAPK2 OCRL GDA RYK LILRB2 MMP13 CTBS CST7 ARFIP2 DKK1 PAPPA KMT2C STX1A LIF C4BPA C1orf185 APMAP ZPBP HGFAC ISLR2 STX2 CLEC5A TGM1 PPIB HTR6 GPR142 RLBP1 SLITRK4 SPATA20 REG1A TMPRSS6 ABL2 PDGFA EPHB4 SRXN1 TYRO3 GPC1 PLA2G12B TNFRSF11A MARCO CSN1S1 NSF CCL28 CDH11 DMKN IGFBP1 PCDH10 NUCB1 DCUN1D5 CCM2 POFUT2 MANSC4 ANGPTL3 ACP1 ICAM2 HDAC8 ARSB RRM1 SEMA3A DIABLO PSMA1 DLK1 SEL1L2 SIGIRR RNF149 PRSS2 IL3RA PDGFD TAGLN2 HRC GRIA4 IL31 CEL SELPLG FAM241A PDK1 L1CAM HSPA6 GSTA1 GPD1L ATP2A3 TIGAR BLVRA FLNA TNFSF14 OLA1 SMIM10 RCAN1 TINF2 NXPH3 SPACA3 EHD4 SORCS2 RBBP9 SERPINB1 CXCL11 SLC5A8 DERL1 IL23R ASTL ADM SYTL4 IL12B GDF5 MFAP4 CA11 IL18R1 PMEPA1 ICAM5 HP TRIL PNLIPRP2 MVK CCL11 CD300E C1orf56 RNF13 TESC PEAR1 H2AC25 UCHL1 CPXM1 PDE3A MAGEA10 MIOX SMOC1 HTATIP2 ARRB1 CD8B SIGLEC8 SMPD1 MAZ CPN2 ERAP2 UBE2G2 STIM1 RELT TRABD HS3ST5 GSTM3 MANEA TLR2 VTN IGF1R JAK2 ASAP2 BRICD5 MFF CADM3 FN1 DNER HCAR2 CASQ1 NRP1 FCRL4 NAT1 GABBR2 DDR1 ITIH1 LRTM2 CDH15 GRB7 GCH1 TP53 SF1 COTL1 DEFB131A FBLN1 HDHD2 SIGLEC12 ADAM11 BAG4 ROBO4 C1QTNF1 TEK STK17B PFKFB3 PSMD9 MANF TMEM185A PDCD5 MOB1A CCL14 GSTM1 EMC4 GAL3ST2 CAMK1D HHIP MGA ZNRF3 TCN1 TF GC MCF2L ARPC3 KLHL13 F8 GGH TOR1AIP1 OLFM3 PCYOX1L ENAH NPPB C1GALT1C1 MICA HPGDS FUT9 PRPF6 EFNB1 XCL1 NAGS CD200 PDE2A MICB CD96 CFI ZNF334 MSR1 EPHB2 FARS2 IL7 PACSIN1 GRP ANGPTL7 TAX1BP3 LDOC1 CABP7 ERCC4 PRG2 DUSP4 ASCC1 TCP11 JAKMIP3 IFNA7 RBL2 FGF10 B4GALT1 DLG3 DEFB121 SNRPF CDC34 THSD1 THPO QPCT C10orf105 POMC HJV SHISAL2B IGFALS CTSH CCL17 SYT11 SFRP2 PGM1 POLR1C IGFBP6 DEFB105B PUF60 DPP7 PRSS27 NUDC LHCGR C2 PFDN5 SRL RNF41 COPS2 LRPPRC CDC25B GOLM1 UPK3BL1 DNAJC4 MAN1B1 NDC80 HSPA1L TNFRSF1B KIN UBC OCIAD1 ERO1A SCGN DKKL1 RELB FKBP7 DDX23 LYVE1 NDUFB4 ECM1 STX1B C5orf63 CRABP2 ISOC1 GDF9 MAN1C1 RNF8 ASIP AIMP1 CDCP1 LMAN2 PSAPL1 SLC5A5 CHKB CREB3L4 RUFY1 CHST12 NEURL4 IFIT2 PIM1 AHSP DEF6 OLFML3 SHANK3 WFDC10B PNLIPRP1 MASP1 HERC5 MYRF HBQ1 GBP6 CCL15 HMGCS1 INSR CD33 CD34 SELP HTN1 FST EPHA5 EDAR CD99L2 FLRT2 HNRNPH1 RFESD VOPP1 ENG TRH MAPK12 CREBBP ERP44 NCF2 MBL2 ADGRF1 UBA2 EGF APBB1 NCMAP SULF2 SPP1 TEX29 SERPINI2 HBZ ELL2 RIC3 ETHE1 PLXDC2 RBM28 DHFR HBE1 ZNF275 BCAM TWF1 CMPK1 TBCA SWAP70 FCN3 UCMA CD5 SH2D1A KLK15 MDH1 KCNG4 ADAMTS5 AMY2B CDC42BPB BIN1 MLEC TP53I11 DNAJB9 FOLR3 ZNF10 DYNAP RAB18 NQO2 AMBN C5orf46 GCSH LIFR IL27RA PA2G4 EDDM3A SELENOS CTSA PDE11A CPB1 GRAP2 HINT2 NR1H2 DDX46 FBXL4 GRN CD74 KRTDAP FKBP2 ITIH3 ERMAP TP53I13 NR3C2 FLRT3 TNFRSF14 COL15A1 SFN SFXN5 RHOD CCDC126 IAPP RAB35 ARL2 PKD2 HPSE DKK4 MAP2K3 CTSS SYNGR3 WFDC3 HS6ST1 DCP1A CSMD1 CDH12 CPE CDH2 PKLR ACE2 PPIL2 TMEM132C IL17RD NRXN3 NDUFS4 NXPH2 KIF22 SUN3 PAXIP1 ISG15 CEACAM1 CDH7 TIMP3 WDR1 C1QC PCDHB4 CLEC4G EPO SH2D3C JARID2 PCYOX1 DSC1 NPTX2 SLC35G2 CSF2RB MFAP3L DNAJB2 MRPL58 ABO CYB5D2 LEMD1 IL17RB IFNGR1 TREML4 CAT NMB TNFRSF13B GNRH1 MADCAM1 RAD51D HIF1A CTRB1 SMIM9 FKBP6 SLC22A16 DNAJB14 CRYZL1 METTL1 IGFL3 TIE1 CSF3 NHLRC3 TAPBP CCNB1IP1 THSD7A CRP CRELD1 SHMT2 SEMA6A SPHK2 PAM TFPI2 ADAM7 MAGEA3 ADH4 COLGALT1 CHIT1 ZPBP2 AAGAB PCOLCE2 GLCE SIRT2 ADAMTS6 AIF1 MMP12 MFAP2 RASA1 MCEE EDN2 BMP6 TMEM132B EIF1AD CLEC4A HBEGF NTRK1 COX7A2L TRADD LILRB1 ROR1 AKT2 REXO2 SUMF1 XXYLT1 SERPINA12 DYRK3 PCDHB14 RMDN1 TNFSF11 SFRP1 MINAR1 LCT LIPN TCTN2 SPRN LPO SLC25A18 JAM2 NPNT GRAP IL10RA CCL25 GOLM2 MIMS1 CD47 FGF19 NAPB CD163 CD109 ENTREP1 ATP1B1 PPT1 SPOCK3 TWSG1 LOC102724197 KIF3A PLIN3 GOSR2 MDM2 CLC TRIB2 TAFA3 CLMP SNU13 EZR GABARAPL1 SMAD3 FAM3D ASPN PSD CLEC2D RNF122 TXNDC12 STAP1 LGALS3 TTL AGA AGER ADCYAP1 LRP1 MMP1 LRRK2 FOXRED1 UTS2 SLITRK1 BPIFA2 SULT4A1 ARF6 UBE2D4 RFFL PRLR CDSN POFUT3 CCL21 KLK13 STK16 LGALS4 ITIH2 CLCA1 NBR1 PFN2 APOA5 GNS SSR1 IFI16 CTRL CXCL6 C2orf66 TXNIP CXCL1 MTPAP AURKB FLT4 CETN2 ARHGEF7 TMCC3 ANTXR1 RSPO3 NPIPB3 ATP4B CTF1 FAM177A1 CFHR4 KCNIP1 PNPLA2 HTR7 LGALS7B MAN2B2 NDE1 F3 RCN2 RNF146 MAPK8 CLEC12B SERPINF2 CDH3 TOM1L1 ENTPD6 KPNA2 RDH16 NMRAL1 GALK1 ALDH1A3 CAMP PSMD1 SLC14A2 ADH5 TUFT1 ACE DYNLRB1 HLA-DRB3 ZPLD1 P4HB PTPRH BACH1 GKN2 DPEP2 RAB31 C14orf180 ST14 FGFBP1 ECE1 FLRT1 PLXNB2 SLC3A1 SPSB1 MINPP1 PPP2R3A WNT3A LYZ NAALAD2 RPL30 HNF4A MICOS10 CCL5 GRB14 BACH2 DPEP1 ANP32B WFDC1 THRA B4GALT7 CSGALNACT2 KLRG2 ADRM1 GCK CD36 RALA PDIA4 YWHAE TPM3
